Paper: PMC4925265
Source: Rummagene, which extracts columns of genes from supplementary tables. Genes are given as human symbols even where the study used another organism, and not in the table's order.

Column: v1.xml-Table_1-Gene
Genes (10): ANKRD26, CEBPA, DDX41, ETV6, GATA2, PAX5, RUNX1, SH2B3, SRP72, TP53

Column: v1.xml-Table_3-Age_Sex
Genes (15): ASXL1, CEBPA, DNMT3A, EGFR, GATA2, IDH1, IDH2, IKZF2, KIT, KMT2A, NPM1, NRAS, PTPN11, RUNX1, TET2
